Gene lists read by software from the paper's tables and supplementary files (Rummagene). Names were converted to human gene symbols, whatever the organism studied; row order is not kept.

Genes (5): GAPDH KLF4 MYC POU5F1 SOX2
Column: v1.xml-TABLE_1-Primer

Paper: PMC13792046
